Paper: PMC5410270
Gene lists read by software from the paper's tables and supplementary files (Rummagene). Names were converted to human gene symbols, whatever the organism studied; row order is not kept.

Column: oncotarget-08-22876.nxml--Unnamed_0
Caption: the selected proteins was performed using FACS and confocal microscopy (Figures 4, 5, Table **2**)  Fold-change in protein expression levels of Ca2+ regulatory proteins IP3R, RYR and S100A6 in SH-SY5Y cellsIP3R1IP3R3RYR1RYR3S100A6
Genes (5): ITPR1, ITPR3, RYR1, RYR3, S100A6
